Source: Rummagene, which extracts columns of genes from supplementary tables. Genes are given as human symbols even where the study used another organism, and not in the table's order.

Genes (42): ENO2, ALDH5A1, TRIM55, PLIN5, SLC10A1, EPO, NR0B1, MMP7, SPP1, FTCD, SOX11, LRP2, HPX, TRNP1, PKIB, TMC5, CYP2C9, ADH4, ZPLD1, OGDHL, RAMP1, TCP10L, SGPP2, G6PC1, NKX3-2, TDRD5, HMGCS2, RBP4, GAGE2D, KCTD17, RNF24, SMOX, LECT2, GAGE4, FBXO41, PCLO, TMPRSS6, CYP17A1, F11, EGLN3, MMP10, MMP1
Column: 12967_2025_Article_6267.nxml-Table_1-id

Paper: PMC11877819
